Paper: PMC12652649
Source: Rummagene, which extracts columns of genes from supplementary tables. Genes are given as human symbols even where the study used another organism, and not in the table's order.

Column: genes-16-01385.nxml-Table_2-Transcription_Factor
Genes (6): ONECUT3, HOXB13, CTCF, KLF5, MAZ, KLF9
